Gene lists read by software from the paper's tables and supplementary files (Rummagene). Names were converted to human gene symbols, whatever the organism studied; row order is not kept.

Genes (19): ARHGAP22 CCDC102B COL1A1 EIF1 ELOVL2 ERC2 KLF14 LAG3 NIT2 NRIP3 OTUD7A PBX4 RAB17 SGSH SOCS3 TRIM59 VGF ZIK1 ZYG11A
Column: pcbi.1009938.s003.csv--boruta_53__genes
Caption: also provide a table of all CpGs included in all of our clock models (**S3 Table**)  CpGs, and associated genes where available, for all clocks developed using the different feature selection methods.(CSV)  Click here for additional data file

Genes (51): AAK1 ADAP1 AIRIM ATF6 CCDC102B CDH5 CDK2AP1 CEP112 CLMP CLYBL COQ3 CYP2U1 DLGAP2 DNAAF5 ELL2 ELOVL2 FASN FBXL16 GPC5 GPR88 HADHA HLA-DQA1 KRTAP5-7 LAMC3 LRRK1 MTARC2 NMNAT3 NOTCH1 NT5DC1 NWD1 OCA2 OR14C36 OR52M1 OTUD7A PCNX1 PCSK9 PDZD2 PGAP3 PRM1 PRPH2 PRR16 RAB36 RFLNA SLC9A2 TEKT5 TNFRSF17 TOP1MT TRIM59 USP35 VKORC1L1 WDR27
Column: pcbi.1009938.s003.csv--rfe100_161__genes

Genes (16): ARHGAP22 CCDC102B EIF1 ELOVL2 F5 KLF14 KLHL35 MAP3K5 NHLRC1 OTUD7A PENK PI4KB TRIM59 UBASH3B WLS ZYG11A
Column: pcbi.1009938.s003.csv--kbest25_36__genes

Genes (15): ANKRD34C ARHGAP22 CCDC102B CKB COL1A1 DNER ELOVL2 FBXL18 KLF14 NRIP3 PBX4 SOCS3 TRIM59 ZIK1 ZYG11A
Column: pcbi.1009938.s003.csv--kbest2k_boruta_35__genes

Genes (93): AAK1 ADAP1 AIRIM ARHGAP22 ASIC5 ATCAY ATF6 ATOH8 BMP6 C5orf34 CCDC102B CCDC3 CCDC57 CDH5 CDK2AP1 CEP112 CHMP4C CLMP CLYBL COQ3 CYP2U1 DLGAP2 DNAAF5 DOCK5 ELL2 ELOVL2 EMC3 FASN FBLL1 FBXL16 FIGN GCSAML GNG7 GPC5 GPR88 GRID2IP HAAO HADHA HLA-DQA1 IL7 IRS2 KIF26A KRTAP5-7 LAMC3 LMTK3 LRRK1 MALSU1 MAP3K5 MPPED1 MTARC2 NMNAT3 NOTCH1 NT5DC1 NWD1 OCA2 OR14C36 OR52B4 OR52M1 OTUD7A PCNX1 PCSK9 PDZD2 PDZK1IP1 PGAP3 PKD2L2 PLPPR3 PRM1 PRPH2 PRR16 RAB36 RFLNA SLC9A2 SNTG2 SPRED2 SPRR2B TECR TEKT5 TLE4 TNFRSF17 TNFSF8 TOP1MT TRIM59 UBAP2L UBR3 USP35 UVSSA VKORC1L1 VWDE WDR27 ZFHX3 ZFPM2 ZHX2 ZIC1
Column: pcbi.1009938.s003.csv--basic_elas_276__genes

Genes (33): ADAMTS10 ALX1 ARHGAP22 ARSG ATP10A CAPZA1 CHMP4C CSMD2 ELOVL2 FAM107B FTH1 FZD9 HLA-DMB HOXB7 KCNK13 LCN6 LOXL1 MAML3 MKLN1 MPC1 MYC PAX6 PDZK1IP1 PTPN14 QTMAN SLC12A7 SPTBN2 TBK1 TECR TRIM59 VKORC1L1 ZBTB7A ZYG11A
Column: pcbi.1009938.s003.csv--ga_85__genes

Genes (40): ANKRD34C ARHGAP22 ASIC5 CCDC102B CHMP4C CKB COL1A1 DNER EIF1 ELOVL2 EMC3 ERC2 F5 FBXL18 IRS2 KLF14 KLHL35 LAG3 MAP3K5 MKLN1 MRPL20 NHLRC1 NIT2 NRIP3 NT5DC1 NWD1 OTUD7A PBX4 PDZK1IP1 PENK RAB17 SGSH SOCS3 SSU72 TRIM59 UBASH3B VGF WLS ZIK1 ZYG11A
Column: pcbi.1009938.s003.csv--inter_boruta_102__genes

Paper: PMC9432708
